Gene lists read by software from the paper's tables and supplementary files (Rummagene). Names were converted to human gene symbols, whatever the organism studied; row order is not kept.

Genes (5): CCL21 TLR1 TCN1 APOE DFFA
Column: medi-104-e45444.nxml-Table_1-Protein

Genes (444): LCAT REG4 TGFA OLFM4 NEXN VAMP8 LAT NT5C3A CXADR SMOC2 CFH PNLIPRP2 CTRC TSPYL1 CD36 FCRL3 EDAR CPA4 CST7 AHSG COL5A1 RPA2 ADGRD1 NCR1 TOP2B IFNGR1 PEPD GIMAP7 BCHE KLK7 TBCA JAM3 CRELD2 GBP2 C1QA CCL23 F13B CST1 NPPC SELL DAPK2 IL10RA SMPDL3A LATS1 SLAMF7 ITGA11 PROK1 NRTN SCRN1 PLA2G4A CLEC4D PTGES2 B4GALT1 CFD PRSS8 CD200 PHYKPL APOA2 MEGF10 BCR CD244 TLR4 EPHA4 APOA1 PTH1R CLSTN2 CLEC12A RALB FN1 ECM1 MBL2 IL15RA ADAMTS1 EGLN1 DBNL SCGB1A1 SLITRK1 PRDX5 IL18R1 IL32 FABP1 BSG INSR DNER CD276 TNFRSF17 DDI2 CD72 NTF3 TGOLN2 ANXA1 SNCA CRHBP PKLR CACYBP TIPE2 ERBB3 RABGAP1L CPOX HRG FCRL2 PRELP PLAUR INHBB MDH1 CSF1R GALNT3 ZBP1 ANKMY2 IL22RA1 ERMAP OSCAR CCL25 CSF3R PCBD1 PADI2 HCLS1 SPINK2 PER3 SPINK4 TLR3 SULT2A1 RNASE1 TNFSF13 ANGPT1 ITIH1 CCL7 COL9A1 NUB1 IL10RB TNFSF12 PLXNA4 FGA MYOM3 LGALS9 PROS1 SERPINF2 AXIN1 PPL KLRD1 CEACAM21 A1BG PON1 MGMT MATN2 SHBG TNFRSF4 ALDH3A1 LY6D PRKG1 HMCN2 CTSE CXCL1 CD5L KLKB1 SERPIND1 FGF2 C6orf58 CRISP3 SERPINA1 PDE5A SAMD9L DPP10 ADD1 APCS IL17D CRIM1 SPRED2 CD79B C1R LRIG3 MAPK9 IL31RA FCRL6 DNAJB6 VEGFA KYNU CRELD1 DCTD RLN2 RNASE6 PZP LAMA4 SFRP4 FKBP1B LIFR CD22 F2R COLEC12 CCL22 SERPINA5 FGFR4 PRSS22 NUMB NXPH3 PF4 BTD CD6 NPHS1 PGLYRP2 IL17RB ISM1 ENPP7 GC CSF1 SCGB3A1 DAG1 FOLH1 LGALS3BP GCHFR MST1 ADA FST TFF2 PINLYP DBN1 SLC39A5 CLEC3B CD226 ATP5IF1 DECR1 EVI5 LY75 CD40 IL1RN BACH1 NAGPA CCL17 CPB2 ACHE CD58 ANGPTL4 METAP1D BMP10 SCG3 SEMA6C PSMG3 FGF5 SPON1 GAL MCEMP1 SIGLEC10 CD7 ASGR2 CSF3 IL16 CD4 SOD3 TF PI16 TGFB1 C8B PAPPA HGFAC SERPINA4 TTR CD300A CR1 TLR1 AGT CCL26 CFHR5 SDK2 BANK1 MERTK PON3 FGL1 IL17C BCL2L15 IL36A PCDH1 ITIH4 ITGA6 IL12RB1 HEG1 MILR1 FASLG IRAK4 APOL1 CCN2 TCN1 CTSC ITGA2 WNT9A IL5RA SERPINF1 CD200R1 LAMP3 CD83 NFATC1 SIRPB1 FCN1 LAIR1 UROD APOA4 CLEC4C TP53I3 CTSO ACYP1 MVK DNPH1 FOXJ3 FUOM PRR4 F12 PTPRM NCF2 HGF ACE SERPINI1 ESM1 SHH ADAMTS4 CNTNAP2 EPO CFI TNFSF10 MFAP4 ROBO1 AFAP1 LGMN CFHR2 NHLRC3 SERPINA3 MMP10 CCL24 TYRP1 KRT19 TNFAIP8 KLRF1 SPRY2 TRIM21 GHR FIS1 ADIPOQ CXCL14 THSD1 C1RL DBH AKR7L PARP1 EPHA1 CXCL10 BMPER MOCS2 ADGRE2 LY9 IL4R RNASE4 AGRN TNFRSF13B QSOX1 IL12B FSTL3 CCL21 MEPE MANF ST8SIA1 NAGA SELENOP ANXA11 GIT1 GMPR2 TREM2 APOD CFHR4 C5 VASH1 CSF2RB ITGB6 BLNK C1QTNF9 IL18 AOC1 LZTFL1 ACP1 ANGPTL2 PSMG4 S100A13 CTBS LYVE1 IL10 FCAR APOE IL36R ARHGAP45 STX7 PDZK1 LSP1 CHAD FOXO1 VTI1A PENK IL1R2 ADAM12 AGRP F2 DFFA CLEC4A BID F11 CLIP2 AMN MMP1 CCL13 ADAM23 LGALS4 ICAM4 CXCL6 IL36G IFNLR1 SCGB3A2 NME3 C1QTNF5 VEGFB TNFSF11 MYO9B TPP1 GSN CCL20 LAP3 TNFRSF14 PLG SERPING1 CD48 TRIM5 CELSR2 CLEC7A C1S STAT2 SNX15 LRRN1 SERPINB8 SHMT1 CAT C9 GLRX5 ENPP5 DTD1 SERPINC1 LPA FABP9 NBN PIK3AP1
Column: medi-104-e45444-s001.xls-Table_S1-Table_S1_cis-pQTL_from_UKBB_for_the_MR_analysis; medi-104-e45444-s001.xls-Table_S2-Table_S2_Full_MR_results_of_all_tested_proteins; medi-104-e45444-s001.xls-Table_S3_Table_S1-Table_S1_cis-pQTL_from_UKBB_for_the_MR_analysis; medi-104-e45444-s001.xls-Table_S3_Table_S2-Table_S2_Full_MR_results_of_all_tested_proteins; medi-104-e45444-s001.xls-Table_S4_Table_S1-Table_S1_cis-pQTL_from_UKBB_for_the_MR_analysis; and 3 more

Genes (8): AGT C5 TLR4 SERPINC1 TNF CD14 GSN TREM1
Column: medi-104-e45444-s001.xls-Table_S3_Table_S5-Unnamed_1; medi-104-e45444-s001.xls-Table_S4_Table_S5-Unnamed_1; medi-104-e45444-s001.xls-Table_S5_Table_S5-Unnamed_1

Paper: PMC12582709
